Paper: PMC7392229
Gene lists read by software from the paper's tables and supplementary files (Rummagene). Names were converted to human gene symbols, whatever the organism studied; row order is not kept.

Column: pone.0236395.s005.xlsx-Sheet1-Gene
Caption: genes selected for this study and the sequences of all primers are shown in **S1 Table**  RT-qPCR target genes and their primer sequences.(XLSX)  Click here for additional data file
Genes (6): CCND1 CYP1A1 E2F2 PCNA RPS13 TP53
